Paper: PMC6547541 (part 4 of 20)
Source: Rummagene, which extracts columns of genes from supplementary tables. Genes are given as human symbols even where the study used another organism, and not in the table's order.

Column: 13059_2019_1713_MOESM2_ESM.xlsx-PageRank_DN-Unnamed_27
Caption: regulatory changes that are invisible to current analytical approaches. Thus, we generated healthy and T**2**  MSigDB enrichments for gene sets with altered centrality. (XLSX 14300 kb)
Genes (250): JUN, SRPK1, MTA1, HSBP1, PPRC1, CTNNBIP1, EIF2AK3, PRKCSH, TADA3, DOT1L, ZXDB, MNT, IRF5, HNRNPA0, PRKD2, CHEK2, PBX1, MAML1, S1PR1, IRF7, SMAD6, PARP10, SMARCA2, CILK1, ETS1, SMARCD1, SCAP, NFKBIL1, MORF4L1, TAF6, SSB, TARBP2, TOB2, XRCC6, NFKB2, RNF25, KDM6A, MAN2B1, SAMHD1, NKX6-1, TIPARP, HNRNPR, OTX1, EP300, DNM2, STAT1, TRIM38, TRIB2, PTGES2, LSM14A, GMCL1, ONECUT1, P2RY1, MKNK1, MED12, CBX4, IREB2, RTF1, PROX1, MECP2, KAT5, RPL7, FBXW11, TCEAL4, ZNF205, TNIP2, TRIM24, FKBP8, LBH, PTK2B, GSPT1, TCF19, FZD5, LMNA, NR5A2, MAP3K5, ZNF215, MNAT1, MKNK2, TCF7L1, RPS6KB2, ERP29, HOXB2, ZNF513, IFI16, PDPK1, RLIM, OLIG1, NR2F6, ZBTB7A, PAWR, FGF10, TAF8, EGFR, CEBPA, PTPN22, ZNF362, EXOSC5, U2AF2, ESR1, NEDD4L, OVOL1, UBXN2A, RGS2, HMG20B, SMAD1, TGIF2, ZFP36, TAF11, POLDIP3, NOS1, STRAP, TET2, TFPT, DDX6, MYC, RB1CC1, NPAS2, RUVBL2, H1-2, SEC16B, E2F1, PLA2G1B, LEPR, TAF15, SAV1, TFAM, TP53INP1, KDM2A, RBM39, MACROH2A2, TRIM8, NFE2L3, RBPJ, MET, SMG5, ZNF704, SMARCD3, HSF1, ITGA6, SNRNP70, SOX8, MAP2K3, ZNF524, CD4, SETD1B, OTUD7B, RNH1, CEBPG, RBX1, RHOG, LEFTY1, PRKDC, MED25, TARS2, GPRC5C, PIWIL4, POM121, RPLP0, THRAP3, CDK9, RBM14, UBAP2, MNX1, HMGA1, PIM1, NFKBIB, SUPT5H, WDR5, LTF, PIWIL2, PRCC, IRAK1, NSD3, MRTFA, ZFHX3, MKKS, EIF5, PRDM16, INO80E, TRIM11, NACC1, SMO, TRIM62, TEAD4, MED1, POFUT1, DAPK3, ERF, TICAM1, VTN, SETD7, PNRC1, CCNH, ZBTB45, YAP1, SF3B4, TCF3, RBM8A, SLC9A1, POLR2H, HAMP, F2, SMYD3, SATB1, ZNF710, MICAL2, MACC1, GREM2, EIF2AK4, ILK, H2AC6, MTA2, GATC, TFE3, TNFSF13, LGR4, TSKU, NCOA2, HIF1A, PATZ1, NR2F2, RAF1, DAXX, NFIA, SPRED2, INPPL1, ELP1, KHSRP, TOP1, EIF4G1, MED31, SORBS3, SFPQ, PKIG, TNFRSF1B, ORC1, SIX3, ZBTB16, PSMB10, VARS2, NME2, RAB27A, F2RL1, PINK1, E2F3, IGF2, GTF2IRD1, RBPMS2, ZBTB22

Column: 13059_2019_1713_MOESM2_ESM.xlsx-PageRank_DN-Unnamed_28
Caption: regulatory changes that are invisible to current analytical approaches. Thus, we generated healthy and T**2**  MSigDB enrichments for gene sets with altered centrality. (XLSX 14300 kb)
Genes (236): EXOSC5, TRABD, RTF1, FGF10, DNTTIP1, HNRNPAB, SMAD6, GREM2, NEDD4L, DNM2, OLIG1, MYBL2, TSKU, ZNF208, RPS2, POM121, IRAK1, EP300, YAP1, PIR, RB1CC1, RNF41, HMGA1, TRADD, HGS, PSMB10, SMARCA2, RBM15B, HNRNPUL1, TAF6, ZNF444, HIF1A, POLD1, KAT5, PROX1, ELAVL1, HCFC1, IRF7, GTF2H4, PBX1, EIF2AK4, JUN, MED22, TRIM62, PRKD2, NR2F2, SNRNP70, ZNF655, PTK2B, SCYL1, KANK2, CHEK2, TADA3, GMCL1, NOP2, DAXX, PLA2G1B, RGS2, TIPARP, HIRA, HINT1, RBX1, NFIA, STAT1, ZBTB16, LSM14A, NFE2L3, OVOL1, LTF, SLC9A1, TCF3, TRAF7, TAF8, ERF, NR2F6, TOP1, PINK1, KLF6, CDH13, MORF4L1, ONECUT1, IRF5, MAP2K3, TGIF2, MYBBP1A, SPRED2, CEBPA, SAFB2, ESR1, GATC, XRCC6, TAF11, RAB27A, GMEB2, NFXL1, SRSF9, SOX8, UBXN2A, ZNF324, ETS1, FZD2, TNFSF13, RHOG, E2F3, TARS2, SMAD1, ZFP36, POU2AF1, PCK1, HAMP, PTPA, STRAP, WDR5, LGR4, P2RY1, LEPR, LANCL2, RPL7, SATB1, SMARCB1, EBF1, POFUT1, MAVS, TP53INP1, PKIG, CTH, TFE3, TRIB2, RBM8A, NFKB2, EGFR, RALY, ELP1, TAF15, SMYD3, PTPN22, LMNA, HNRNPR, NKX6-1, SSB, TCF7L1, TRIM11, RPL9, TOB2, TCF19, NSD3, U2AF2, FKBP8, F12, TNIP2, F2, NPNT, IRF6, MPV17L2, MAP3K5, RBM39, GSPT1, MTA1, MYC, MNT, MAML1, NFYC, HMG20B, SF3B4, ZBTB22, MACROH2A2, PRKDC, MKKS, ZNF219, PDPK1, PLA2G10, NCOA2, ZBTB26, SIX3, S1PR1, UBAP2, PAWR, DDX11, SNRPA, PNRC1, FZD5, TFAM, MKNK2, MED1, SMARCD3, SRPK1, NFKBIB, HSF1, ILK, SIRT6, TRIM38, SCAP, RBM14, ITGA6, HNRNPA0, ZNF704, IGF2, SETD7, WWC1, TRIM8, TRIM24, RLIM, SRCAP, ZNF362, TARBP2, NOS1, PATZ1, SAMHD1, CRY2, VARS2, SFPQ, SORBS3, RUVBL2, CC2D1A, CILK1, ZNF205, F2RL1, RAF1, MNAT1, MBTD1, SUPT5H, MED10, VTN, CHD8, SMO, PIM1, SCRT2, ZNF524, MECP2, RNF40, TICAM1, ZNF513, MED12, RBPJ, POLR2H, MLLT1

Column: 13059_2019_1713_MOESM2_ESM.xlsx-PageRank_DN-Unnamed_29
Caption: regulatory changes that are invisible to current analytical approaches. Thus, we generated healthy and T**2**  MSigDB enrichments for gene sets with altered centrality. (XLSX 14300 kb)
Genes (233): CILK1, JUN, NFKBIL1, KDM6A, EP300, ZNF362, ZBTB7A, PRKDC, TNFRSF1B, MED10, RALY, TARBP2, SCYL1, SRCAP, TCEA3, DAXX, ZNF513, ORC1, ZFP36, NCOA2, IRAK1, GMCL1, SCRT2, STAT1, GSPT1, EEF2, PIWIL2, CCNH, FKBP8, MED1, KAT5, MNX1, GREM2, SMO, THRAP3, VTN, TRIM62, HMG20B, GMEB2, RGS2, CDK9, TNFSF13, TP53INP1, SEC16B, MRTFA, F12, MAML1, TADA3, RBPJ, PIM1, TOB2, PRKCSH, NUP85, GTF2IRD1, LEPR, RPL39, SOX8, SFPQ, MKKS, G6PC1, HIF1A, HINT1, SMAD6, RB1CC1, SMARCB1, SSB, RBM39, PROX1, RAF1, TAF15, ILK, DNM2, MNAT1, ERCC3, USP21, HOXB2, TAF8, KDM5C, LSM14A, SAV1, PIR, CHMP1A, ZBTB3, EEFSEC, ZNF629, S1PR1, PFDN1, OLIG1, LGR4, CTNND1, MET, ZNF768, HNRNPR, HCFC1, NFKBIB, TRIM38, MIF4GD, SETD7, MECP2, PARP10, TRIM11, HNRNPUL1, TOP1, MAP3K5, SUPT5H, FZD5, INPPL1, PAWR, NFYC, MICAL2, POLDIP3, TET2, HNRNPA0, TFAM, TARS2, PRKD2, ZBTB16, ZNF213, HMGA1, TSKU, SPRED2, MTA1, ESR1, ZBTB45, TFE3, NFIA, NKX6-1, DAPK3, PTPN22, ITGA6, TEAD4, TAF11, LMNA, KANK2, NFXL1, PLA2G10, PDPK1, SIX3, UBAP2, NPNT, TAF6, ERP29, PCK1, IRF7, HSF1, MED25, OTX1, SLC9A1, FGF10, CHEK2, RBX1, RBM14, PKIG, FLII, RAB27A, TRIB2, OVOL1, CRY2, RUVBL2, ZNF524, PBX1, MORF4L1, TCF3, ONECUT1, PINK1, SMARCD1, EGFR, SMARCA2, USP16, LTF, SATB1, RNF40, VARS2, MEGF8, PTK2B, MYC, F2, RNF25, GTF2H4, HES6, SNRNP70, TRIM8, NR2F6, RLIM, POLD1, RHOG, POU2AF1, ZFHX3, TRADD, SNRPA, MED22, PSMB10, E2F1, TGIF2, LBH, YAP1, SF3B4, MAP2K3, F2RL1, EIF5, HGS, PTPA, MTA2, SORBS3, EIF2AK3, SMARCD3, POFUT1, SRPK1, DDX6, IFI16, RPLP0, EIF4G1, WWC1, NAA60, SNAPC5, IREB2, NEDD4L, ETS1, SETD1B, IGF2, OTUD7B, RPL9, NR2F2, TNIP2, MLLT1, NR5A2, P2RY1, SMAD1, IRF6, HMGXB3, NOS1, MACROH2A2, ZNF710

Column: 13059_2019_1713_MOESM2_ESM.xlsx-PageRank_DN-Unnamed_30
Caption: regulatory changes that are invisible to current analytical approaches. Thus, we generated healthy and T**2**  MSigDB enrichments for gene sets with altered centrality. (XLSX 14300 kb)
Genes (225): ZNF440, NCOA2, RPL7, ZNF655, FKBP8, SNAPC5, TRIM8, RBM8A, PRCC, OTX1, RPS2, KDM6A, NR2F2, SMG5, PLA2G10, CDX2, F2, MRTFA, TRIM62, PIM1, TAF6, NR2F6, NOSTRIN, MYBL2, HSF1, KAT5, MTA1, TAF11, HIRA, S1PR1, SMARCA2, ZFHX3, ZMIZ2, POLDIP3, MAN2B1, PIR, PSMB10, CTDSP1, PRDM16, DNM2, MEGF8, TOP1, THRAP3, MED1, NUP85, TRAF7, ZNF704, MAF1, NFYC, SCAP, OVOL1, TIPARP, KHSRP, RNF41, MET, ONECUT1, SMARCD3, PRKCSH, DAXX, TNFSF13, RBX1, PLA2G1B, OTUD7B, YAP1, RPLP0, NPNT, HNRNPA0, RBM15B, PTPN22, ERP29, MYC, ZBTB3, PTPA, SLC9A1, VARS2, HAMP, ETS1, LSM14A, U2AF2, MED12, MAP3K5, SUPT5H, PNRC1, E2F1, DAPK3, PROX1, CRY2, F2RL1, STK16, ZFP36, PINK1, SMO, SMAD6, TSKU, RUVBL2, NR5A2, SNRNP70, ZNF618, LEPR, PTK2B, LGR4, MECP2, PAWR, TCF19, SEC16B, STAT1, CIC, PRKD2, TRIM38, TNFRSF1B, NFKB2, SMYD3, FABP4, SIRT6, XRCC6, HMGA1, PDPK1, NKX6-1, MGRN1, SRPK1, PATZ1, SNRPA, ZNF215, RNH1, EP300, CILK1, SRCAP, SOX8, ZNF710, MAVS, EXOSC5, UBAP2, TCF3, RNF40, RBM14, WDR5, ERCC3, NFIA, STRAP, GREM2, HCFC1, NOS1, FZD2, EIF2AK4, SRSF9, HSBP1, PRKDC, IRAK1, UBXN2A, MNAT1, SF3B4, NAA60, IFI16, GTF2H4, HGS, EEFSEC, ILK, RLIM, SFPQ, RAB27A, ITGA6, HINT1, PKIG, RHOG, KDM2A, IRF6, HES6, NACC1, SORBS3, SMAD1, POLR2H, POLD1, MKNK2, NEDD4L, NFE2L3, VTN, TFPT, RBPJ, NSD3, HNRNPR, POU2AF1, IREB2, TSPAN8, ELP1, SETD7, TAF8, MED31, TICAM1, JUN, HOXB2, USP21, TARBP2, MAP2K3, ESR1, HIF1A, EEF2, F12, TADA3, MTA2, SATB1, SIX3, KANK2, SAMHD1, SCRT2, TRIB2, SMARCD1, RB1CC1, RGS2, CHMP1A, ZNF219, POM121, ZBTB16, SMARCB1, TRADD, CDH13, EGFR, IGF2, SIRT7, LTF, MKNK1, PBX1, RTF1, EIF2AK3, REL, GMEB2

Column: 13059_2019_1713_MOESM2_ESM.xlsx-PageRank_DN-Unnamed_31
Caption: regulatory changes that are invisible to current analytical approaches. Thus, we generated healthy and T**2**  MSigDB enrichments for gene sets with altered centrality. (XLSX 14300 kb)
Genes (217): TRIB2, MACROH2A2, SEC16B, MKNK2, POLD1, RUVBL2, SIRT6, GTF2H4, SSB, OTUD7B, ZBTB45, HMG20B, HIRA, TICAM1, TNFRSF1B, PRKCSH, SMAD6, TAF6, PROX1, CIC, NFKBIB, PTPN22, TEAD4, TRIM11, DNM2, RBM14, DAXX, NPAS2, RHOG, PINK1, OTX1, ZBTB7A, RNH1, CEBPA, SAMHD1, GTF3C1, PSMB10, HNRNPA0, EGFR, VTN, TFE3, FZD5, MAP2K3, MYBBP1A, HMGA1, LSM14A, NACC1, IGF2, LTF, SMYD3, MED10, KDM2A, PAWR, KLF6, ZFP36, MED12, SNRNP70, U2AF2, USP16, EIF4G1, BUD23, ZNF676, PTK2B, MEGF8, PIM1, MNAT1, ZFHX3, MAML1, STAT1, ILK, TIPARP, ZNF205, MYC, LMNA, POM121, CILK1, PIWIL2, FGF10, SRSF9, ZXDB, IRAK1, MAVS, PPRC1, NR2F6, LANCL2, POU2AF1, GSPT1, PLA2G1B, ZNF215, TOB2, ELP1, E2F1, RTF1, FBXW11, MAP3K5, TRAF7, F2, NOS1, RPL39, MECP2, MET, ZSCAN21, NUP85, RAB27A, TGIF2, NR5A2, TNFSF13, KANK2, TADA3, TET2, ZNF311, PATZ1, PDPK1, SMAD1, S1PR1, SIRT7, ZNF513, POFUT1, SIX3, TFAM, ZMIZ2, SETD7, IFI16, TARBP2, ERF, RNF40, SMARCA2, OVOL1, SRPK1, CDK9, MAF1, NEDD4L, NKX6-1, RBM39, ETS1, ZNF213, KAT5, MED31, PRR13, MAN2B1, POLDIP3, ERCC3, GMEB2, ZNF324, ZNF444, MED1, THRAP3, MKKS, GATC, IREB2, RBM8A, RGS2, POLR2H, ZNF618, SFPQ, NFYC, SCRT2, KDM6A, ITGA6, PBX1, RBPJ, SOX8, TAF11, SAV1, MKNK1, ERP29, WWC1, TP53INP1, TNIP2, RPL9, PKIG, HIF1A, EIF2AK4, PNRC1, XRCC6, RPS6KB2, NPNT, SPRED2, EEF2, YAP1, HSF1, SCYL1, PIR, KDM5C, LGR4, TRIM8, MRTFA, STK16, TAF8, TRADD, PRCC, NR2F2, TSPAN8, CTDSP1, ZNF362, JUN, ZBTB16, TOP1, MN1, RNF41, INPPL1, SLC9A1, P2RY1, MYBL2, F2RL1, ZNF655, HINT1, PRKDC, TCF3, MICAL2, CRY2, RPS2, SMO, RBX1, PCK1, SF3B4, MLLT1

Column: 13059_2019_1713_MOESM2_ESM.xlsx-PageRank_DN-Unnamed_32
Caption: regulatory changes that are invisible to current analytical approaches. Thus, we generated healthy and T**2**  MSigDB enrichments for gene sets with altered centrality. (XLSX 14300 kb)
Genes (203): SPRED2, HMGXB3, MTA2, IRAK1, SSB, UBAP2, VTN, MNX1, HMGA1, KDM5C, NR2F2, SIX3, CTNNBIP1, SEC16B, PRKD2, SETD7, FZD5, PLA2G10, ZNF704, ZNF655, SMO, NOS1, ZNF524, SUPT5H, HNRNPR, MYBBP1A, HNRNPAB, CRY2, RBPJ, KHSRP, DNM2, PKIG, PATZ1, ZFP36, MED12, RALY, TOP1, STRAP, FBXW11, LEPR, MRTFA, RBPMS2, SMAD1, ZFHX3, THRAP3, TRIM38, ONECUT1, F2RL1, MNAT1, MET, POM121, MAP3K5, RPLP0, XRCC6, SATB1, NAA60, TFE3, KANK2, ZNF775, SFPQ, CEBPD, PTK2B, TRIM11, ZBTB16, TCEA3, P2RY1, SRCAP, TBL1Y, ZNF710, TRIM8, ZBTB7A, ILK, TAF6, POU2AF1, ESR1, NEDD4L, ORC1, LGR4, MTA1, PRCC, PPRC1, MAF1, MAVS, SRPK1, RAF1, MKNK2, NFIA, ZNF219, TRIB2, ZBTB22, PRDM16, ELP1, ZNF324, RUVBL2, TARS2, RNH1, EIF5, TET2, ZNF664, MKKS, RPL39, MAML1, PNRC1, EIF2AK4, MACROH2A2, NFKBIL1, FGF10, RBM14, NFKB2, NKX6-1, RBM8A, RBM15B, PIR, SMARCA2, ZNF205, UBXN2A, MAP2K3, NFYC, FZD2, E2F1, SAMHD1, PAWR, KAT5, TICAM1, TEAD4, PLA2G1B, PSMB10, MNT, KDM6A, NPAS2, STAT1, JUN, IGF2, POFUT1, SNAPC5, USP16, U2AF2, MKNK1, RAB27A, IREB2, STK16, TFPT, PINK1, ZNF611, LEFTY1, GSPT1, NR2F6, IFI16, CDX2, RLIM, RGS2, TRADD, GTF2IRD1, TNIP2, MYC, TNFRSF1B, WWC1, LMNA, TAF11, HES6, PTPN22, RPL7, YAP1, PIWIL4, SMARCD3, H1-2, SMAD6, ZBTB45, SOX8, SMYD3, SIRT6, RBM39, PRKCSH, TCF3, TARBP2, F12, LTF, HIF1A, MPV17L2, ZNF362, PIM1, NR5A2, RHOG, RB1CC1, PRKDC, TAF8, DAXX, TGIF2, MORF4L1, HNRNPA0, H2AC6, PDPK1, HSF1, IRF7, MED1, POLR2H, MEGF8, MECP2, EP300, EGLN2, KDM2A, EGFR, TP53INP1

Column: 13059_2019_1713_MOESM2_ESM.xlsx-PageRank_DN-Unnamed_33
Caption: regulatory changes that are invisible to current analytical approaches. Thus, we generated healthy and T**2**  MSigDB enrichments for gene sets with altered centrality. (XLSX 14300 kb)
Genes (206): NFKBIB, HSBP1, MAML1, SSB, G6PC1, CEBPG, KDM6A, VTN, TCF3, JUN, DAPK3, TAF15, RUVBL2, TRAF7, HNRNPR, MAP3K5, IRAK1, EGFR, LSM14A, TRIM38, ETS1, STRAP, EP300, MORF4L1, LGR4, REL, PLA2G10, ZNF704, RLIM, HCFC1, SMAD6, U2AF2, TSPAN8, TOP1, PKIG, PCK1, GREM2, ELP1, ORC1, NPAS2, TRIM62, NR5A2, ZNF611, LMNA, HES6, PRDM16, SETD1B, RNF40, NKX6-1, TET2, MACC1, TRIM24, RHOG, TRIM8, F2, SIRT7, IFI16, EIF2AK3, TGIF2, NFYC, MYBBP1A, E2F1, SRPK1, YAP1, POFUT1, RBPJ, SLC9A1, HSF1, IRF5, MNT, PTK2B, TNIP2, CEBPA, NME2, NCOA2, SORBS3, RPS2, S1PR1, WWC1, PRKD2, SMARCA2, SMARCD3, SIX3, P2RY1, TARBP2, ZNF768, MBTD1, PRCC, RPL39, ZBTB3, LEPR, FZD5, FBXW11, ZNF837, HINT1, ILK, NOP2, MED12, KLF6, HNRNPA0, POLDIP3, MTA2, RPL9, RGS2, TFE3, BUD23, MED25, PSMB10, PINK1, NOS1, PROX1, TAF8, PAWR, TRABD, MED1, RBM8A, VARS2, PDPK1, STAT1, SMARCD1, SPRED2, ZSCAN21, HNRNPAB, SFPQ, MTA1, NPNT, MET, TICAM1, SATB1, SMARCB1, PIWIL2, PLA2G1B, MYC, WDR5, RNH1, CTNNBIP1, RBX1, RNF25, EIF4G1, RBM14, ZNF420, SIRT6, MICAL2, POLD1, ERP29, ZNF444, TP53INP1, TFAM, PRKDC, MTG1, NR2F2, MEGF8, TCEA3, MED15, PTGES2, H2AC6, ONECUT1, MNAT1, MKNK1, IRF7, NUP85, ZNF655, MRTFA, MECP2, SMO, IGF2, RAF1, PPRC1, NEDD4L, OTUD7B, RAB27A, TNFRSF1B, SUPT5H, SUB1, SCYL1, SCAP, SAFB2, RB1CC1, INPPL1, PIM1, FKBP8, UBAP2, MKNK2, ZNF362, RPL7, TAF11, SNAPC5, TADA3, PTPN22, ZFHX3, RNF41, PBX1, EGLN2, HMGA1, CILK1, ESR1, KANK2, LTF, FGF10, PTPA, NFKB2, MAVS, HMG20B, HAMP, TCF7L1, ZFP36

Column: 13059_2019_1713_MOESM2_ESM.xlsx-PageRank_DN-Unnamed_34
Caption: regulatory changes that are invisible to current analytical approaches. Thus, we generated healthy and T**2**  MSigDB enrichments for gene sets with altered centrality. (XLSX 14300 kb)
Genes (197): PTPN22, SMYD3, MYBL2, MKNK2, JUN, PSMB10, ZNF362, F2RL1, EGLN2, SRCAP, POFUT1, RUVBL2, KANK2, ILK, SMARCD1, SMAD6, HSF1, MACROH2A2, MTG1, MAF1, TADA3, PRKDC, CEBPD, TOP1, PINK1, DAPK3, NPNT, MAML1, RPL39, SMARCB1, NR2F2, TRIM8, RPL7, TSPAN8, IRAK1, THRAP3, S1PR1, IFI16, SETD7, SMG5, SAMHD1, MAVS, VTN, NOS1, SAV1, SPRED2, SUB1, NCOA2, RB1CC1, TCEA3, MNT, SOX8, MTA2, CHD8, MBTD1, PIWIL2, RNF40, ESR1, REL, OTX1, PLA2G10, OLIG1, SNRNP70, ZFHX3, KDM6A, ONECUT1, TRADD, YAP1, ZBTB45, IGF2, U2AF2, FZD2, SIX3, MPV17L2, RBM14, NPAS2, NFE2L3, EIF2AK4, LMNA, NFKB2, TRIM62, PAWR, MNAT1, TNFRSF1B, SF3B4, RPL9, PDPK1, MECP2, BUD23, XRCC6, RNF41, KDM2A, DAXX, ELP1, MNX1, STRAP, ETS1, ELAVL1, LGR4, SATB1, LTF, SNRPA, RNH1, ORC1, ERF, MAP2K3, PCK1, MED10, MYC, HES6, ZBTB7A, CILK1, HIF1A, POLR2H, MTA1, TRIB2, PRR13, SFPQ, ZNF440, HNRNPAB, STAT1, SCYL1, TARBP2, EEF2, RBM39, MET, SIRT6, FZD5, HMG20B, RAB27A, RHOG, IRF7, IRF5, GPRC5C, TCF19, MKNK1, SEC16B, NR2F6, IRF6, TFPT, WWC1, TRIM11, MN1, NSD3, ITGA6, NACC1, HNRNPUL1, RLIM, MEGF8, TFE3, NFKBIB, MIF4GD, MKKS, TRIM38, NME2, POLDIP3, MED1, PLA2G1B, RBM8A, PBX1, RAF1, RBX1, ZNF324, ZBTB22, HNRNPR, RPLP0, VARS2, SMAD1, FGF10, HMGA1, POU2AF1, ZNF775, TFAM, MED25, SMO, ZBTB16, SMARCD3, MED22, NEDD4L, MED12, SRSF9, RBM15B, ZNF618, RBPJ, SIRT7, PIWIL4, TP53INP1, NR5A2, FLII, EIF2AK3, HGS, TET2, HAMP, TCF3, PRKD2, PTK2B, TNIP2

Column: 13059_2019_1713_MOESM2_ESM.xlsx-PageRank_DN-Unnamed_35
Caption: regulatory changes that are invisible to current analytical approaches. Thus, we generated healthy and T**2**  MSigDB enrichments for gene sets with altered centrality. (XLSX 14300 kb)
Genes (186): HOXB2, NSD3, TRIM24, SMARCB1, SIX3, TRAF7, LEPR, OVOL1, PIM1, MNX1, TET2, MEGF8, NOS1, REL, IRAK1, TSPAN8, HSBP1, IFI16, SPRED2, ZNF768, TRIB2, POM121, SNRPA, RBM15B, SMAD1, LTF, RAF1, SAFB2, NFKBIL1, SMYD3, NFKBIB, KAT5, TRIM38, PKIG, OTX1, SMO, NFKB2, TRADD, ILK, RBM8A, SAV1, SCRT1, MECP2, PTK2B, U2AF2, PIWIL2, POU6F2, SOX8, SLC9A1, KLF6, TSKU, S1PR1, HIF1A, PTGES2, DAXX, TICAM1, MAP2K3, ZMIZ2, ELAVL1, RBX1, MED12, EIF2AK4, MED25, MKNK1, YAP1, FABP4, SF3B4, PAWR, NFIA, RNF41, TCEA3, KDM6A, MED31, PLA2G1B, FGF10, ZBTB7A, F2, NUP85, SRSF9, ZNF420, EGFR, PRKD2, NCOA2, TOP1, SMARCD1, HNRNPR, SNRNP70, NOP2, IREB2, XRCC6, MORF4L1, ZNF362, PROX1, NEDD4L, ETS1, POFUT1, MYBL2, IGF2, PTPN22, ZFHX3, STAT1, SORBS3, POLD1, SSB, STK16, SMARCD3, TEAD4, TGIF2, RUVBL2, NR5A2, MKNK2, OTUD7B, RBPJ, FZD2, ZBTB16, SMAD6, GSPT1, TCF3, USP21, HCFC1, NKX6-1, RPL9, RPL7, SUPT5H, MACROH2A2, EP300, TIPARP, SUB1, NPNT, HMG20B, FBXW11, RPLP0, LMNA, TOB2, ZNF511, SEC16B, DOT1L, MKKS, NME2, RNF40, MAML1, TP53INP1, FZD5, ZNF219, NR2F6, HAMP, NFE2L3, RPS2, RAB27A, SMARCA2, LSM14A, P2RY1, IRF6, USP16, PRKDC, PINK1, SCAP, MAP3K5, CEBPG, SFPQ, MYBBP1A, RNH1, PBX1, RGS2, MNAT1, PPRC1, HMGA1, ZNF667, MED1, ZNF460, TFAM, JUN, CHEK2, MYC, IRF5, TRIM8, ZNF324, PIWIL4, SRPK1, HSF1, ELP1, RBM39, EIF2AK3, RPL39, WWC1, SETD7

Column: 13059_2019_1713_MOESM2_ESM.xlsx-PageRank_DN-Unnamed_36
Caption: regulatory changes that are invisible to current analytical approaches. Thus, we generated healthy and T**2**  MSigDB enrichments for gene sets with altered centrality. (XLSX 14300 kb)
Genes (175): EIF2AK3, PBX1, ZFP36, POU6F2, ZNF597, PSMB10, DNAJC2, OTUD7B, PDPK1, EP300, PINK1, TAF6, NOS1, ERP29, PRKDC, IRF6, ZNF444, MBTD1, SAFB2, RBPJ, E2F1, FBXW11, RBX1, SLC9A1, WWC1, RPL9, RBM39, PRKD2, THRAP3, TRIM62, ERCC3, RGS2, RBM14, S1PR1, ILK, POU2AF1, KIAA1958, SMARCD1, ZNF524, TARBP2, CHD8, TEAD4, MNT, SCAP, RNF41, SCYL1, LSM14A, TIPARP, NOP2, RAB27A, RHOG, MYBL2, POM121, KAT5, NFKBIL1, ZMIZ2, ZNF513, MED12, TCF3, MTA1, TRIM8, U2AF2, MYBBP1A, TRADD, MRTFA, TADA3, MAVS, LANCL2, TAF11, CRTC2, MKNK2, IRF7, FZD5, SNAPC5, POLD1, WDR5, PATZ1, TFE3, ZNF618, RPS2, BUD23, TCF19, MYC, PROX1, MKNK1, MET, SCRT2, NEDD4L, TRIB2, P2RY1, MKKS, MORF4L1, SMAD1, MAP3K5, HIF1A, MNAT1, SFPQ, SMARCB1, PTK2B, MEGF8, SNRPA, RTF1, SPRED2, TRAF7, LTF, ITGA6, RAF1, NR2F2, TNFRSF1B, PIWIL4, TSPAN8, SORBS3, TRIM11, F12, HAMP, ORC1, MAML1, TET2, RPL7, SOX8, SMO, SAV1, SIX3, PARP10, ESR1, NPNT, ONECUT1, NFIA, FGF10, OLIG1, XRCC6, SMYD3, MED15, OTX1, NKX6-1, MPV17L2, SNRNP70, SMAD6, FKBP8, SAMHD1, KLF6, MED1, ZBTB16, HNRNPAB, STAT1, NR5A2, JUN, TGIF2, ZNF362, SMG5, SIRT6, PTPA, HSBP1, ZNF205, HIRA, ZNF704, TRIM38, SUPT5H, PCK1, RPLP0, STK16, RLIM, RUVBL2, HNRNPUL1, RPL39, MAP2K3, IRAK1, MED25, MLLT1, IFI16, ETS1, HMG20B, TOP1, TAF8, HMGA1

Column: 13059_2019_1713_MOESM2_ESM.xlsx-PageRank_DN-Unnamed_37
Caption: regulatory changes that are invisible to current analytical approaches. Thus, we generated healthy and T**2**  MSigDB enrichments for gene sets with altered centrality. (XLSX 14300 kb)
Genes (173): HNRNPA0, RBPJ, FZD2, ILK, NOS1, TET2, TIPARP, PIWIL2, SMARCD1, ETS1, MTG1, MORF4L1, PARP10, MYC, MNT, ZBTB22, PROX1, MED12, MED25, TRAF7, MICAL2, TSKU, MAVS, ZFHX3, PTK2B, TNFSF13, ZNF667, PRKD2, SSB, TEAD4, SRSF9, HOXB2, TFPT, LMNA, TCF7L1, TOB2, PTPA, IRF7, NSD3, SIRT6, SMYD3, PAWR, ZNF598, TCF3, FZD5, RPS6KB2, SMARCD3, RPL7, RBM14, NUP85, PDPK1, RAF1, PIM1, TRIM8, NR2F2, SATB1, ZNF444, MTA1, SORBS3, FLII, SAMHD1, DOT1L, PTPN22, TNFRSF1B, SIX3, MKNK2, POLR2H, RHOG, MTA2, SMARCA2, MGRN1, RNF40, PSMB10, JUN, MET, F2, VTN, SLC9A1, TCF19, PINK1, TRIM38, ZNF460, MRTFB, EIF2AK3, WWC1, MRTFA, TRIM62, ZXDB, POLDIP3, MAP2K3, MYBL2, TCEA3, NME2, SFPQ, SCYL1, POFUT1, MEGF8, MPV17L2, U2AF2, REL, SUB1, KLF6, IRF5, XRCC6, RUVBL2, TRIM11, HMG20B, SPRED2, NKX6-1, UBXN2A, HGS, SMAD1, P2RY1, ZBTB7A, MKKS, HCFC1, SEC16B, INPPL1, MNAT1, PRKDC, TAF8, MAP3K5, IFI16, IGF2, S1PR1, THRAP3, MED1, RGS2, RPLP0, RPS2, MLLT1, IRF6, TRADD, SAV1, ESR1, FGF10, NOSTRIN, RBX1, RPL39, TAF11, NPNT, SCRT1, NFKBIL1, LGR4, SNRNP70, TCEAL4, ERP29, SNRPA, ELAVL1, HES6, ERCC3, H1-2, SMO, CIC, OVOL1, SF3B4, MAML1, KDM2A, RLIM, KHSRP, CTH, SMAD6, ZNF205, MED22, YAP1, PLA2G1B, ZNF611, ORC1, NAA60, SIRT7, MECP2, HMGA1, PBX1

Column: 13059_2019_1713_MOESM2_ESM.xlsx-PageRank_DN-Unnamed_38
Caption: regulatory changes that are invisible to current analytical approaches. Thus, we generated healthy and T**2**  MSigDB enrichments for gene sets with altered centrality. (XLSX 14300 kb)
Genes (158): ZBTB16, SMO, TBL1Y, HIF1A, MNAT1, TICAM1, PLA2G1B, TRIM24, MTG1, MECP2, PRKD2, RBM14, RTF1, MNT, MTA2, IRF6, TAF15, NME2, TCF3, SATB1, STAT1, SETD1B, SCRT2, RBM15B, PTK2B, SOX8, ZNF629, ZBTB7A, NKX6-1, LEFTY1, PINK1, PROX1, STK16, USP16, NUP85, NPNT, LSM14A, FBXW11, DNAJC2, POLDIP3, ITGA6, TIPARP, RBM39, SMARCB1, STRAP, RBPJ, NACC1, PRCC, SRPK1, MED1, TNFRSF1B, FGF10, RNF41, S1PR1, SMAD1, TFE3, USP21, KAT5, POU2AF1, RNF25, PFDN1, MYBL2, MRTFA, NR2F2, RPL9, SSB, SPRED2, CRTC2, SMG5, HNRNPA0, ZFHX3, NAA60, KDM5C, ELP1, TRIM8, ZNF215, SIRT7, RUVBL2, LEPR, SMYD3, E2F1, SCAP, MEGF8, KHSRP, SMARCA2, MKKS, RPL7, NOS1, SMARCD3, P2RY1, HNRNPAB, PIR, EIF2AK4, MED10, TFPT, RNH1, F2, SMARCD1, NSD3, PRKDC, EP300, MN1, PLA2G10, TRIB2, NR2F6, F2RL1, GREM2, PBX1, SNRPA, IGF2, ERP29, NEDD4L, MYC, TRADD, PTPA, MPV17L2, THRAP3, POLR2H, HNRNPUL1, MAP3K5, NCOA2, WWC1, TNIP2, RPS6KB2, FZD5, PDPK1, SFPQ, MET, RPS2, SIX3, RAF1, PTPN22, MED31, NPAS2, RLIM, JUN, TGIF2, HSF1, ZNF655, IREB2, IRAK1, PRR13, SLC9A1, SCRT1, ZNF311, TRIM62, PIWIL2, HGS, ZNF524, NFKBIB, NR5A2, TRAF7, RGS2, ESR1, TRIM38, KANK2, HMGA1, TOP1

Column: 13059_2019_1713_MOESM2_ESM.xlsx-PageRank_DN-Unnamed_39
Caption: regulatory changes that are invisible to current analytical approaches. Thus, we generated healthy and T**2**  MSigDB enrichments for gene sets with altered centrality. (XLSX 14300 kb)
Genes (168): TRIM8, NFKBIL1, FABP4, MECP2, SAMHD1, TSKU, SALL2, SMAD1, NR5A2, RUVBL2, HOXB2, STK16, NEDD4L, RHOG, IRF6, ZBTB7A, HMGA1, MET, ZMIZ2, SOX8, RLIM, TRAF7, EP300, KANK2, NR2F6, LMNA, SMARCB1, OTX1, TARS2, SMO, MED12, SRCAP, ILK, TCEA3, TRIM11, PTK2B, HNRNPR, TRADD, SORBS3, TAF6, INPPL1, POLD1, TGIF2, SCRT2, PDPK1, SMAD6, UBXN2A, TARBP2, RNF25, MYBBP1A, ZNF768, TOP1, PSMB10, RGS2, SIX3, NCOA2, RB1CC1, TOB2, PIM1, MKNK1, MLLT1, ITGA6, SETD7, ZNF655, USP16, RNF41, MAML1, ZFP36, TCF7L1, ZNF420, KAT5, STAT1, MYC, ZNF598, ESR1, TET2, PKIG, SLC9A1, ORC1, LGR4, NAA60, MKNK2, PTPN22, TAF11, SAV1, F2, PLA2G10, RBM14, TRIB2, RAF1, F12, RBM8A, TAF15, TSPAN8, F2RL1, SRPK1, VTN, ZNF219, MTA1, DNM2, NR2F2, SF3B4, MAVS, GTF3C1, SMARCD3, MACROH2A2, NKX6-1, SMARCA2, PTPA, ZNF611, SFPQ, PRKDC, PRKD2, RBPJ, NFE2L3, IFI16, NUP85, KDM6A, WDR5, HIRA, TEAD4, ZBTB16, NPNT, PLA2G1B, NACC1, MYBL2, HIF1A, RPLP0, HSF1, EIF2AK3, RPL9, PINK1, TP53INP1, TADA3, IRF7, LEPR, PAWR, TBL1Y, OTUD7B, JUN, HCFC1, MTA2, THRAP3, POLR2H, U2AF2, PPRC1, PRCC, MED1, LEFTY1, YAP1, RNF40, MNT, SUB1, NOS1, NFIA, LSM14A, SIRT6, SPRED2, TCF3, GTF2H4, CRY2, WWC1, RNH1, TNFRSF1B, P2RY1, SMYD3, LTF, LANCL2

Column: 13059_2019_1713_MOESM2_ESM.xlsx-PageRank_DN-Unnamed_40
Caption: regulatory changes that are invisible to current analytical approaches. Thus, we generated healthy and T**2**  MSigDB enrichments for gene sets with altered centrality. (XLSX 14300 kb)
Genes (153): ZNF362, P2RY1, SAMHD1, TRIM11, NEDD4L, STRAP, LTF, RGS2, MED1, SRPK1, NME2, TRIM8, PROX1, PTK2B, TET2, FABP4, ZNF704, SAV1, PTPN22, MYC, WWC1, TNFSF13, LGR4, IRAK1, SSB, FBXW11, RPL39, HMGA1, ZNF219, TFPT, USP16, PLA2G1B, SUB1, PSMB10, RHOG, RBX1, PRKDC, REL, F2RL1, MAVS, HSF1, SMARCB1, PAWR, POFUT1, YAP1, SLC9A1, NR2F2, TIPARP, MED15, NKX6-1, TCF7L1, MAP3K5, SIRT6, NCOA2, MLLT1, IFI16, RNF40, ZFHX3, PIM1, SMAD6, SMO, LEFTY1, SPRED2, ETS1, RNH1, TOP1, HMG20B, MKKS, MAP2K3, TRIM24, SOX8, RBM8A, SMARCD1, TRIM38, NR5A2, HINT1, OTUD7B, JUN, KHSRP, SRSF9, IRF7, TCF19, KLF6, USP21, NFKBIL1, MBTD1, MECP2, NOS1, SALL2, PIWIL2, PNRC1, RNF41, STAT1, MED25, IGF2, F2, MAML1, OVOL1, E2F1, PRKCSH, RAF1, NAA60, PBX1, PCK1, S1PR1, SMARCD3, MET, ERF, MAF1, RBPJ, TAF11, EIF2AK4, RPS2, SIX3, TICAM1, ZNF667, RPLP0, VTN, ORC1, ILK, SMARCA2, RBM14, SFPQ, TAF6, HIF1A, ZBTB16, ZNF785, PRDM16, NFKB2, ZNF440, SUPT5H, RPS6KB2, MKNK2, CTDSP1, MTA2, TARBP2, SCRT2, TFAM, ITGA6, TADA3, TCF3, PRKD2, MED12, TRIB2, PINK1, POM121, SNRNP70, HNRNPUL1, NFYC, TSKU, TNIP2, SETD7, SORBS3

Column: 13059_2019_1713_MOESM2_ESM.xlsx-PageRank_DN-Unnamed_41
Caption: regulatory changes that are invisible to current analytical approaches. Thus, we generated healthy and T**2**  MSigDB enrichments for gene sets with altered centrality. (XLSX 14300 kb)
Genes (142): TIPARP, PLA2G1B, HMGA1, JUN, ZBTB16, TAF6, PSMB10, SLC9A1, NOS1, ZNF655, ZFHX3, ITGA6, TADA3, TRADD, IGF2, NCOA2, MYBBP1A, MEGF8, KANK2, XRCC6, POU2AF1, STRAP, POLD1, SSB, SMARCD1, PLA2G10, RPL7, RBX1, RBM15B, SMARCB1, REL, ELP1, MKKS, TSPAN8, S1PR1, PIWIL4, SORBS3, IRF5, USP21, E2F3, NFKBIB, MED12, MAP2K3, TGIF2, TAF11, TRIM8, LMNA, TOP1, SIRT6, RTF1, TRIM62, TAF8, IFI16, PTPA, RAF1, PDPK1, PROX1, RPS2, YAP1, TRIM24, SMAD6, OVOL1, HMG20B, SCRT1, FGF10, MKNK1, NME2, MRTFA, KDM6A, PBX1, NKX6-1, TSKU, PIM1, EP300, TBL1Y, STAT1, RALY, SIRT7, PTK2B, NR2F2, ZNF837, ZNF511, HSBP1, SAMHD1, TICAM1, ZFP36, PRKDC, IRAK1, TRAF7, RBPJ, PRDM16, RAB27A, TFE3, MED1, TCF3, PINK1, MECP2, NPNT, LSM14A, MED25, CTNNBIP1, TARBP2, BUD23, OTUD7B, SPRED2, SUPT5H, TOB2, F2RL1, PARP10, SAV1, VARS2, TFAM, MNAT1, MAP3K5, NFE2L3, FABP4, SMG5, SATB1, SUB1, U2AF2, SFPQ, TAF15, RPL39, THRAP3, SMAD1, OTX1, SMO, ERP29, LGR4, RPS6KB2, RNF40, HOXB2, FZD5, NOP2, MNX1, TET2, SMARCD3, WWC1, PTPN22, SRPK1, PAWR, NR2F6

Column: 13059_2019_1713_MOESM2_ESM.xlsx-PageRank_DN-Unnamed_42
Caption: regulatory changes that are invisible to current analytical approaches. Thus, we generated healthy and T**2**  MSigDB enrichments for gene sets with altered centrality. (XLSX 14300 kb)
Genes (145): RAF1, MNX1, SNRPA, MAF1, SCRT2, SOX8, PBX1, PATZ1, TRIM24, WWC1, SORBS3, KDM6A, LGR4, NCOA2, LTF, TET2, ZNF598, SMO, STRAP, ZBTB16, MTA1, TCF3, SRSF9, DAXX, IRF5, SMAD1, NOS1, MORF4L1, TAF8, PAWR, TARS2, PCK1, SAMHD1, SUPT5H, JUN, RBPJ, EBF1, RNF41, RUVBL2, TCF7L1, TBL1Y, U2AF2, YAP1, MAVS, IGF2, SIRT6, RHOG, ZNF311, S1PR1, RAB27A, ZMIZ2, TRIM8, FGF10, ZFP36, HSF1, PTK2B, NFKBIL1, MAP3K5, ZNF768, MYC, NR2F2, SMARCB1, NKX6-1, PKIG, PRCC, NR5A2, TICAM1, PINK1, ERF, STAT1, ZBTB7A, NEDD4L, PTPN22, PDPK1, POLDIP3, TAF11, P2RY1, TP53INP1, ZNF655, HNRNPAB, TCF19, TFAM, MED12, MKKS, FBXW11, TOP1, MECP2, PRKD2, MKNK2, SEC16B, TFPT, RBM8A, NPAS2, PFDN1, MED1, TARBP2, POLD1, PTPA, SIX3, RPL7, PARP10, RNH1, USP16, RBM39, PLA2G1B, ZSCAN21, TSKU, MNAT1, POLR2H, TRAF7, PROX1, SNRNP70, SCYL1, MED31, FKBP8, RGS2, RBM14, ESR1, ILK, SMAD6, IRAK1, TRIB2, RTF1, OTX1, NFIA, MN1, LSM14A, KDM2A, PTGES2, IRF6, PRDM16, PIM1, TOB2, RPL9, TADA3, NUP85, ZFHX3, FZD2, STK16, TRIM62, SPRED2, SMG5, USP21, HIF1A, MRTFA

Column: 13059_2019_1713_MOESM2_ESM.xlsx-PageRank_DN-Unnamed_43
Caption: regulatory changes that are invisible to current analytical approaches. Thus, we generated healthy and T**2**  MSigDB enrichments for gene sets with altered centrality. (XLSX 14300 kb)
Genes (143): NKX6-1, ZNF704, SFPQ, MED12, RBM14, U2AF2, PRKD2, NR2F6, USP16, TRIM11, RNF40, RBPJ, SRCAP, MYC, SMYD3, MLLT1, SPRED2, TNFRSF1B, RPS6KB2, SLC9A1, RUVBL2, IRF5, RBX1, ZNF513, NFE2L3, ZNF205, PSMB10, WWC1, NFKB2, RB1CC1, MTA2, NPAS2, MECP2, RBM8A, KDM6A, TCF3, NFYC, SMO, ILK, REL, ZFHX3, SRPK1, MED1, NME2, PROX1, PLA2G1B, TAF8, MRTFA, ZMIZ2, RPLP0, SMAD6, LMNA, TP53INP1, MNAT1, IRF7, RPL9, NR2F2, PIWIL2, TFPT, RAF1, VTN, RGS2, TFE3, MKKS, NSD3, TET2, MNT, TEAD4, MIF4GD, ZNF219, POFUT1, S1PR1, MTG1, TRAF7, RBM15B, MEGF8, YAP1, PTPN22, TRIB2, TNIP2, P2RY1, NR5A2, TARBP2, HINT1, NOS1, PLA2G10, ZBTB3, PTPA, PDPK1, TFAM, NFKBIB, MRTFB, MED25, TSKU, SUPT5H, TOP1, TNFSF13, TRIM8, ESR1, SNRPA, SNRNP70, TRIM24, PARP10, PATZ1, UBXN2A, STRAP, MAVS, THRAP3, XRCC6, TRABD, TAF15, PAWR, SCYL1, ZBTB16, E2F1, PINK1, EEF2, LTF, MTA1, PBX1, ITGA6, SMAD1, SOX8, PRKDC, SATB1, MYBBP1A, IRF6, HNRNPR, SEC16B, IFI16, MAF1, SUB1, IRAK1, SF3B4, ZFP36, HIF1A, PIM1, PTK2B, FZD5, FABP4, NEDD4L, FGF10, ORC1

Column: 13059_2019_1713_MOESM2_ESM.xlsx-PageRank_DN-Unnamed_44
Caption: regulatory changes that are invisible to current analytical approaches. Thus, we generated healthy and T**2**  MSigDB enrichments for gene sets with altered centrality. (XLSX 14300 kb)
Genes (133): TEAD4, RAF1, MYBL2, HGS, PTGES2, RNF40, MKKS, PIM1, TRAF7, YAP1, INO80E, PRKD2, TCEA3, TOP1, ITGA6, NPNT, TAF15, VARS2, KHSRP, XRCC6, RALY, PAWR, OLIG1, ZNF704, RBX1, ILK, MED1, MNAT1, SALL2, TNFRSF1B, RTF1, SNRPA, SIRT6, PDPK1, MAML1, NFKBIL1, MTA1, SCYL1, TNIP2, TAF6, THRAP3, MAP2K3, USP21, NOS1, TARBP2, PTK2B, TRIM8, MNT, HAMP, REL, PBX1, NSD3, HIF1A, PROX1, PRKDC, SOX8, PINK1, TCF3, SAV1, RBPJ, PKIG, NFKB2, RGS2, MYBBP1A, TICAM1, MACC1, FBXW11, TRIM11, FABP4, SCRT2, PLA2G1B, TSKU, TRIM38, SFPQ, TAF8, USP16, MTA2, HMGA1, PTPA, SAFB2, STK16, FZD5, PIWIL2, MYC, MORF4L1, MET, SIX3, WWC1, JUN, SRPK1, IRF6, RPL7, ZNF219, SUB1, IGF2, ZNF664, IRF7, NME2, TRIM24, ONECUT1, TRADD, RPLP0, HNRNPUL1, ZNF513, SLC9A1, RBM39, SMARCD3, SMO, SMARCA2, EBF1, RHOG, RB1CC1, RLIM, EGFR, WDR5, NKX6-1, NCOA2, RPS2, PATZ1, TP53INP1, STAT1, ZNF629, NACC1, ZBTB16, ZNF768, RBM14, TFAM, U2AF2, ZFP36, TIPARP, TGIF2, NFXL1, MECP2
